Paper: PMC4603994
Gene lists read by software from the paper's tables and supplementary files (Rummagene). Names were converted to human gene symbols, whatever the organism studied; row order is not kept.

Column: 12864_2015_1971_MOESM1_ESM.xlsx-Foglio1-Table_S1_List_of_109_miRNAs_differentially_expressed
Genes (508): SLC2A10, VXN, PID1, TENM1, TNFRSF17, SALL1, RDH16, PAPLN, CFHR2, SLC30A10, CCN4, RNASE6, UGT2B4, EPCAM, PYHIN1, HAMP, SERPINA1, NADK2, NR1I2, CYP4A11, RBP4, KLHL6, ANGPTL3, ATP7B, DIO1, UGT3A1, ITIH1, ELOVL2, ADA2, IFI27, CD52, KRT7, OGDHL, AGXT2, C4BPA, PRC1, IGSF6, CYP2D6, PIPOX, ITIH2, TTC36, CFHR5, ITIH4, CXCR4, CCL5, ACADL, PGRMC1, CYP2E1, P2RY8, CNDP1, PLG, CD2, ANXA10, C1orf162, GZMH, GNE, CYP3A7, F2, SERPINF2, RORC, S100A11, CPN1, ACOT12, C6, ANG, FGA, HLA-DPA1, CFH, FMNL2, ANLN, PROM1, GLYATL1, THRSP, APOC3, AGXT, FCER1G, TYROBP, VSIG4, SLC38A4, PRG4, MME, SLC22A25, RND1, CYP4F2, RNASE4, NECTIN3, CFP, ABCG5, TRPM8, F9, CBS, LEAP2, C8B, CLRN3, AZGP1, PANK1, ASS1, NKG7, PLGLB2, HPX, MELTF, HJV, SHMT1, CYP2J2, PCK1, SLC30A1, C1orf115, FGL1, FABP1, MLIP, ASPHD2, UPB1, CTSE, UCP2, DPYS, APOBEC3G, PGLYRP2, BASP1, LBP, C1QC, GADD45G, SLC9B2, PRDM1, C8A, SELPLG, SERPINA7, SC5D, RACGAP1, ZWINT, DLGAP5, RNASE1, PRR11, SERPINA6, ADH4, ABAT, RRM2, LIPG, F13B, FABP4, LILRB2, LUM, PBLD, LXN, SLC25A18, LRIG1, AADAC, MBL2, ADGRV1, ADGRG7, CAPG, IL10RA, HSD17B6, ALDH6A1, LGR4, KCND3, PRF1, RHOBTB1, RCSD1, ATP2B2, CSF1R, SLC13A5, CD74, CYP2B6, SLC6A1, CPVL, PPP1R1A, LDLR, PDE11A, CD302, AHSG, MTTP, HCLS1, TTR, NQO1, WDR72, IGFBP1, SLCO1B1, APOA5, GASK1A, INSIG1, SLAMF7, CYP3A4, SERPINA10, TPST1, SFN, HNF4A, FABP3, CFHR4, ACSM2A, SRPX2, KRT23, RIDA, SLC22A3, PCSK9, P2RY12, HSD11B1, C5, ST3GAL6, A1BG, ITGA2, IL18, ADORA3, HLA-DMB, SLC22A1, HPN, SLAMF8, F12, COL1A2, CXCL6, PAQR9, C1QA, ADAMTS12, GZMB, GPR171, KRT19, F5, HAO1, SLCO4C1, HAO2, VTCN1, FOLR2, IL7R, CD3D, SRD5A2, POU2AF1, HAVCR2, MZB1, LECT2, NAT2, FABP5, HLA-DPB1, SUSD2, SSTR1, SLC1A1, GRHL1, AREG, CYP1A2, MARCO, MAT1A, STEAP3, RASGRP1, COTL1, TMEM45A, GYG2, RNASE2, TIMD4, SERPINC1, DPEP2, PON1, PPP1R3C, IL1RAP, CFB, AKR1D1, FMO5, SLC2A2, IGF1, SLC47A1, ARL4C, FCRL5, MMP7, FOLH1, CYP2C19, APOBEC3B, THEMIS2, SDC2, SLC17A2, PALM2AKAP2, TFR2, ETNPPL, BDH1, FST, KLKB1, VTN, MFSD2A, GRB14, LAPTM5, MT1M, CYP1A1, GPAM, LGALS1, GYS2, MICAL1, AEBP1, ATF5, AFM, CPS1, MSMO1, AQP9, CYP26A1, TMEM220, DOK3, HPR, ASGR1, SYT17, INHBE, ACMSD, ALDH5A1, CYP3A5, CES1, GLS2, ADH1C, SLC22A7, LAX1, MST1, MYOM1, GABRP, FXYD2, BCAT1, COL4A1, LIPC, ADH6, DMGDH, LY96, SYBU, XDH, GNMT, GHR, A1CF, ACADSB, LRG1, GPR37, HLA-DOA, APOB, CA2, ASGR2, S100A4, GJB2, BCHE, CFI, ADH1B, ALDOB, C1S, FPR3, TESC, GGH, ADH1A, SEL1L3, ARG1, NICOL1, THBS2, ENPP1, AMDHD1, SYK, CORO1A, HLA-DMA, GZMA, HPGD, C16orf54, TACSTD2, C12orf75, SLC39A14, MOCOS, C1QB, TPM2, NR5A2, C8G, PMEPA1, CTHRC1, APOA2, PLA2G7, COL4A2, CD163, SULT2A1, VMO1, MYRIP, SLC41A2, CPN2, LILRB1, HPD, ACAT2, CCL18, RASEF, GPR88, CYP2C8, EVA1A, CXCL5, SLC10A1, CP, SLCO1B3, ELOVL7, HLA-DQB1, COL1A1, PTPN3, MLXIPL, MPEG1, SPP2, APOF, COL5A1, ISM1, CCNB1, CTH, KCNN2, CKAP2, EHHADH, MASP2, CLIC6, PON3, GLUD1, GPNMB, CYTIP, C4BPB, PC, CCDC102B, FGB, SAA4, SLC27A2, LYZ, CD86, BUB1B, CXCR6, RGN, CD8A, EMP3, KLRK1, S100A6, AKR1B10, PXMP2, PNPLA3, ABCB4, CCR2, HRG, PZP, WFDC1, CXCL14, ORM1, FOXA3, MFAP3L, SLC8A1, FMO3, AKR1C4, NR1I3, C9, TOP2A, CLU, ALDH8A1, NDC80, AKR1B1, CYP8B1, KNG1, CUX2, SLC7A7, EVI2A, SIGLEC1, PROC, HLA-DRA, APOH, AR, ALB, JCHAIN, HMGCS2, CLDN11, GLYAT, HAL, RGS10, TSPAN12, DHODH, PLTP, BHMT2, MS4A7, PCOLCE2, NCOR2, DNAJC12, COL3A1, TMSB10, CYP2C18, RUNDC3B, CYP39A1, ZIC1, CDC20, MS4A4A, CCL16, APOA1, OSBPL3, EPB41L5, SERPIND1, SGPP2, TIMP1, LPA, DOCK2, SPP1, WNT3, CMTM7, ANXA3, APOM, MTARC2, CDO1, GNLY, EPHX2, ABCC6, CYP2C9, KLB, SYT13, AOX1, DEPDC7, ITIH3, GBA3, CYP4F3, CFD, HLA-DQA1, PPP2R1B, CFHR3, GRTP1, CMKLR1, PCSK6, CYBA, GZMK, KHK, SLC27A5
